Source: Rummagene, which extracts columns of genes from supplementary tables. Genes are given as human symbols even where the study used another organism, and not in the table's order.

Genes (8): CBL, GNAS, MYCL, NOTCH1, PHOX2B, RB1, TERT, TP53
Column: v1.xml-TABLE_4-Gene_altered

Paper: PMC4199745
